Gene lists read by software from the paper's tables and supplementary files (Rummagene). Names were converted to human gene symbols, whatever the organism studied; row order is not kept.

Genes (396): IGF2R MX1 PDGFRB CTSG SLAMF1 CDC42 IRAK1 MBP PLAU HLA-DPA1 NR3C1 STAT3 LEF1 DDIT3 XCL1 MME IL17F HFE PSMB7 SPP1 SOCS1 CCL26 MS4A1 CFH GZMB ATM RAPGEF2 MAP2K6 PTAFR IL17A MEF2D IRAK3 CD7 NFKBIZ CD74 CLEC4A TNFRSF14 TAPBP BCL3 MAFF DPP4 CRP SELL PRKCD SMAD5 TNFRSF8 CYBB CD2 NOX1 DEFB1 HLA-B JAK1 RPS6KA5 PLCB1 MAP4K1 FKBP5 RIPK1 TLR9 IRF4 CFL1 PSMB5 STAT5B IRGM TLR8 FYN JAK3 ATF2 CCL20 TNFSF15 ATG16L1 ITLN2 SERPING1 CRADD SHC1 TIGIT MAP2K4 TBK1 MAP3K9 MEF2A MR1 TGFBR2 C4BPA SOCS3 PML TIRAP RHOA STING1 TRADD TNFAIP6 CCL21 TNFRSF10C IL6ST PLA2G2E TCF4 IRF1 PRDM1 GPI ZAP70 KLRB1 IL12RB1 MEF2B CD34 IFNGR1 ICOSLG IL2RB NFKBIA PIK3C2G TBX21 IFNAR2 ITGA2B LAIR1 CCR10 LIF TGFB2 CDH5 RAF1 CLEC5A RIPK2 CASP3 HLA-DPB1 HLA-C IKZF1 TNFRSF13B ABCB1 SKI IL13RA1 ICAM2 CXCL12 IL10RA UBE2L3 TYK2 CD81 PDCD1 VTN ITGA4 APP NFE2L2 TGFBI PSMC2 MSR1 BCL2 MKNK1 CLEC4E AIRE RUNX1 CX3CR1 GNLY CSF2RB BST1 GNAS MARCO TNFSF12 LIMK1 MAPK11 TRAF3 MAPKAPK5 HLA-DQB1 TLR6 ROCK2 CSF3 PDCD2 MAFK IFI16 IL21R TGFB3 ITGA6 CARD9 MAF IFNL3 GFI1 IL21 IKBKG TNFRSF17 STAT6 PPARG IRAK2 TRAF4 CASP1 TRAF6 GNAQ PSMB10 IFNA2 CD3E NOTCH1 FCGRT PRKCA TNFSF10 CXCL13 ABL1 NCAM1 CR1 CD58 CMKLR1 ETS1 ADA IKBKE XCR1 CCR6 CDKN1A CD1A TNFSF11 ELK1 PTPRC B2M PTPN22 LCP2 CD1D PTPN2 CSF1R IRAK4 BTK RELA TNFSF8 CD14 PPBP CD3D RAC1 FOS CIITA IL17B CD59 VCAM1 CAMP LITAF IFNAR1 TAGAP SRC EBI3 KLRC1 MAP4K4 FXYD2 IL32 IL16 HMGN1 CD44 CREB1 PLA2G4A CTNNB1 TNFSF14 MAP4K2 BATF MAPK8 ICAM1 PSMD7 FCGR2B SELPLG IL4R HLA-A TFRC ITGA5 CASP10 TAL1 NOD2 PPP1R12B BST2 IL7R CLU PDGFB CD53 BLNK CD86 KNG1 GZMA MYL2 CXCR1 RELB TNFRSF13C HDAC4 MAP2K1 ITGAM CXCR6 MAP3K5 SYK CD9 FOXP3 PAX5 CFI MYC HRAS IRF5 LILRA2 LCK CCR3 IRF8 MAX CD82 CD209 POLR1G MUC1 LTF HSPB2 ITGB1 TNFRSF11A PDCD1LG2 CD27 BATF3 CTLA4 IL33R HLA-DMB CASP2 GNGT1 ICOS CD164 CD80 CD28 PLAAT4 CTSC PRKCB JUN CISH IRF3 CD46 KIT XBP1 IKZF2 RORC CD79A NCF4 MAP3K1 AICDA PLAUR STAT4 IFI35 C1QBP ITGAL GP1BB FADD PIGR LTBR TNFSF13B IFNL1 MAP3K7 CXCR2 CD247 CCR8 CSF3R TP53 PLA2G2A IL1R2 CUL9 CD5 IFIH1 ENTPD1 CD83 GRB2 IL2RG LTB4R2 KEAP1 ELP1 CASP8 PTGER4 IL11RA IL2RA FCER1A IKBKB TNFRSF1B SIGIRR FCER1G TNFRSF4 CD96 CHUK FN1 AHR CEACAM6 ARHGDIB IFITM1 CCR4 BID CD6 PRF1 LILRB3 GATA3 JAK2 PTGS2 NFATC2 CD22 IL36R FASLG TCF7 NOTCH2 NFIL3 CD274 NFATC1 CCR1 NFKB2 TNFRSF9 IKZF3 ZEB1 TNFAIP3 TRAF5 SMAD3 MEF2C IFIT2 SH2D1A IL11 FAS
Column: ncomms5051-s4.xlsx-Supp_Data_3-Unnamed_1; ncomms5051-s3.xlsx-Supp_Data_2-Unnamed_1
Caption: Supplementary Data 3Association between SNPs implicated in human immunology and inflammation and risk of dying from breast cancer for ER-negative patients treated with chemotherapy within 15 years

Genes (592): CCL7 TRAF3 IFIT2 PTAFR TLR7 ELK1 CLEC4E GNAS MAP4K4 IFI35 VCAM1 BST2 ITGA5 CXCL12 HLA-DPB1 HLA-DQA1 GNAQ STAT3 CCR10 FKBP5 CASP10 CD164 PRF1 ITGAM IL18R1 CTSG FCGR1A CLEC4A C3 IL36R PDCD1LG2 FCGRT IL16 CD46 MAPK8 TLR8 NFE2L2 MEF2A CIITA HSPB2 ENTPD1 CASP1 STAT5B CFH RUNX1 IL3 FXYD2 HLA-DOB IFIH1 DDIT3 CLEC5A TFRC IRAK3 CXCL11 KIR2DS4 CD5 IL18RAP TAP1 FCGR2A MAP2K4 CCR1 IFNAR2 MYC CD44 STAT2 MAP4K1 UBE2L3 CSF2RB CCL5 ATM FYN PPBP SKI SELPLG SIGIRR HLA-DPA1 PAX5 IL6R C1S TAGAP CD80 HLA-DRA CD36 FCER1A CFL1 CEACAM6 CXCR4 CTLA4 NFKBIA CD3D CSF3R XCL1 MR1 CXCL8 JAK3 CCL3 TAP2 TOLLIP CDH5 IL5 C1QA IFNL1 TLR3 CXCR6 IL17B PPARG MAFF DEFB4A IL15 SLAMF1 RIPK1 IL21 STING1 BCL6 TIGIT CCL2 AHR BCL2 CD1A CD19 DEFB103B PRDM1 CXCR2 IL17F TNFSF14 TNFAIP6 MAFK CX3CR1 CD7 C4BPA CR1 SLAMF7 CCL4 IKZF3 TRAF1 C1QBP TNFSF12 PSMB8 CCR7 CD6 SMAD3 TRAF6 NFATC3 CDKN1A STAT5A FCGR2B TNFSF10 HMGN1 CCL24 LILRB3 BCAP31 TYK2 IL2RG C5 MAPKAPK2 CD74 IFNB1 KIR2DL3 B2M KLRC1 CXCL5 TNFRSF1B HLA-B LILRA1 CD81 CCL13 CASP3 TNFRSF9 TCF7 CD59 MAP3K1 RIPK2 NCR1 LTB4R NOTCH1 GZMA TNFRSF10C MSR1 IL9 MUC1 PIK3C2G MAP3K7 HLA-DRB1 ATG16L1 IL4 C3AR1 TLR2 C8G LCP2 IRF8 HDAC4 LILRA6 CXCL1 GZMB HAMP IL1R1 IL1R2 TP53 CCR5 CD40 CD40LG TNFSF15 SPP1 ITGAL PTPN2 NFATC1 CD3E IL2 GFI1 ICAM4 PLAAT4 IFITM1 JUN MAF BTK CD244 SELL GP1BB TNFRSF4 LILRB5 ICAM2 KIR2DS2 IL10 MEF2B CFD FN1 IFNAR1 IL1RN ITGA2B ARHGDIB CXCL6 CCL26 IL1RAP CD28 IL12A TNFRSF17 ATF2 MYD88 CD24 TNFAIP3 CCL19 ITGB1 LEF1 SELE PSMD7 ITGA6 SOCS1 VTN CCL15 IL22RA2 CCL18 CISH CR2 PPP1R12B IL2RB CREB1 PTK2 TRAF2 MAP2K1 CRP CCRL2 LCK CAMP HLA-DMB ITLN1 LILRA5 PSMB10 PRKCD SHC1 CCR6 BATF3 LIF RHOA IL12B APP GNLY CD34 CCR3 IRAK1 IFNA2 PTGS2 CX3CL1 KIR2DS5 LILRA3 CFB FCGR3A CCL23 SRC CD58 JAK2 STAT1 TRAF4 MAP3K9 TNFSF13B STAT6 IL10RA PDCD2 TCF4 IKBKG CXCL10 RAG2 IL7 HLA-DRB3 CD14 TIRAP MARCO CMKLR1 IRAK4 HSPB1 PLAU PRKCA ITGA4 ILF3 AIRE KIT CD86 IL26 IL1A PDCD1 GATA3 CLU ICOSLG ICAM3 FCGR2C MAP4K2 IRF5 MAP3K5 KIR2DL1 TGFBR1 C1R CD79A MAPK14 NFKB2 FCGR3B NFIL3 SMAD5 CD82 LY96 IL33R CSF1R IL4R IL11RA PSMC2 ZEB1 CXCR1 PSMB9 CD2 NFATC2 TLR6 KLRD1 IL11 LAIR1 IL1B TGFB1 IL13 DPP4 CDC42 PSMB5 BST1 NOD2 DEFB1 PTGER4 IL17A HFE PRKCB GNGT1 IL7R TGFB3 CXCL9 ETS1 ITLN2 CD99 CD4 CASP2 IKBKB IRGM CD22 ELP1 MASP1 TAPBP LILRA2 C8A CCL20 ITGAX TNFRSF8 MBL2 RELB IL20 CD27 C4A CCL17 FOS PTPRC CUL9 ABCB1 TLR1 IL18 FADD PSMB7 RPS6KA5 BCL3 KLRB1 MASP2 LTF IL23A CCL16 PLAUR IRF7 MAPK3 MEF2D RORC MX1 CCR8 TNFSF11 PIGR ZAP70 SYK HLA-DQB1 CCR4 C4B NCAM1 KIR2DS3 IKBKE IL13RA1 LILRB4 CHUK TLR4 RELA TRADD CXCR3 CCL22 IL2RA SH2D1A CD8B TNFSF8 LTB4R2 CD8A KIR2DL2 CXCL13 CXCL3 CTNNB1 CEACAM1 FASLG TAL1 POLR1G C2 HLA-C TRAF5 CARD9 IFNL2 CCR2 TBK1 C6 MAPK11 KIR3DL1 JAK1 CD83 RAF1 ICAM1 MAP2K6 CD9 IL6 IL12RB1 FCER1G IKZF1 IFNA1 RAC1 MAX ROCK2 C9 IFNG NOS2 XBP1 FOXP3 MS4A1 MYL2 KIR3DL2 LILRB1 TGFBI ICAM5 MAPK1 NFKBIZ TGFBR2 STAT4 KNG1 BLNK CD48 ABL1 PML MAPKAPK5 LITAF NR3C1 TNF CSF1 MEF2C CSF2 CRADD TNFRSF14 RAPGEF2 EBI3 PLA2G2A SERPING1 C7 IL21R GRB2 TNFRSF11A PLCB1 TNFRSF13C IFI16 SOCS3 PDGFB CEBPB CXCL2 CD1D FCAR IFNL3 CCL8 CFI IL10RB TGFB2 C8B IRF4 LILRB2 KEAP1 IRF1 PLA2G4A AICDA C1QB MBP CD96 CD53 CD209 TNFRSF13B NOTCH2 PDGFRB IL19 HLA-A CD55 BID LILRA4 TLR9 IRF3 CTSC PTPN22 GNB1 IKZF2 CFP LTBR NFKB1 PTPN6 CASP8 IL32 RAG1 KIR2DS1 PDGFA CCL21 IL23R MAFG CCL11 POU2F2 CD274 KIR2DL5A MKNK1 LTA LTB NCF4 KIR3DL3 ADA CSF3 MME HRAS IL22 XCR1 CD247 IL6ST IFNGR1 FAS IRAK2 KIR3DS1 TLR5 ITGB2 ICOS IGF2R CYBB IL27 PLA2G2E BATF GPI LIMK1 TBX21 DAXX NOX1
Column: ncomms5051-s2.xlsx-Supp_Data_1-Supplementary_Data_1_List_of_investigated_genes_implicated_in_human_immune_response_and_inflammation
Caption: Supplementary Data 1List of investigated genes implicated in human immune response and inflammation

Paper: PMC4082638
